Paper: PMC9593815 (part 2 of 2)
Source: Rummagene, which extracts columns of genes from supplementary tables. Genes are given as human symbols even where the study used another organism, and not in the table's order.

Column: mmc4.xlsx-E-Table_S4E_Differential_expression_analysis_of_scRNA_data_between_Day_0_and_20_Related_to_Figure_4_and_S4
Genes (332): ABAT, ACTN1, AHCY, AK4, AKAP9, AMER2, AP1M2, APELA, APLP1, APOC1, APOE, APRT, ARID4A, ARL4C, ARL6IP1, ATP2B1, BASP1, BAZ2B, BEX1, C1QBP, CADM1, CAMK2N1, CBX5, CCNI, CD24, CD2AP, CD9, CD99, CDH1, CDH2, CDKN1C, CELF2, CETN2, CIRBP, CKB, CLDN6, CLDN7, CNMD, CNN2, CNTNAP2, COL2A1, CPE, CRABP2, CRIP2, CRIPTO, CRMP1, CST3, CTSC, CXXC4, CYB5A, CYBA, CYP2S1, DAAM1, DAZAP1, DCTN3, DDAH2, DDX21, DDX5, DIAPH2, DLK1, DMKN, DNMT3B, DPPA4, DPYSL2, DPYSL4, DSG2, DSP, DYNC1I2, DYNLT2B, EID1, EIF2S2, EIF4EBP1, EIF5A, ENC1, ENO1, EPCAM, EPHA4, ESRP1, EVL, EZR, FABP7, FAM162A, FAM89B, FBLN1, FEZ1, FGF2, FHL1, FOXG1, FOXH1, FRZB, FTL, FXYD6, FZD3, FZD5, FZD7, GAL, GJA1, GNAS, GNG11, GPC2, GPC3, GPM6A, GRID2, H1-10, H1-3, HES1, HES4, HES5, HES6, HMGA1, HMGN2, HP1BP3, HSP90AB1, HSPD1, HSPE1, ID1, ID3, ID4, IDH2, JADE1, JUND, KIDINS220, KIF5C, KLC1, KLHDC8A, KMT2E, KRT18, KRT19, KRT8, L1TD1, LAPTM4B, LDHA, LHX2, LIN28A, LITAF, LRP2, LSAMP, MACROH2A1, MACROH2A2, MAGED1, MAGED2, MAGEF1, MAL2, MAP1B, MAP2, MAP6, MAP9, MAPK10, MARCHF6, MARCKS, MARCKSL1, MBIP, MDK, MDN1, MEST, METRN, MFGE8, MLLT11, MSI2, MT1X, MTHFD2, MYL9, NCAM1, NDN, NELL2, NES, NICOL1, NKAIN4, NKX2-1, NLRP1, NNAT, NOVA1, NPM1, NR6A1, NRCAM, NREP, NSD3, ODC1, OTX2, PABPC1, PAK3, PAWR, PCBP4, PCSK1N, PDGFA, PDLIM1, PDPN, PEG10, PFN1, PGAM1, PGK1, PHC1, PHC2, PHGDH, PIK3R1, PLAAT3, PMAIP1, PNMA1, PODXL, POLR3G, PON2, POU3F3, POU5F1, PPDPF, PRDX1, PRDX2, PRELID1, PRSS23, PRXL2A, PSD3, PTMS, PTN, PTPRZ1, QPRT, RAB17, RAB34, RBP1, RBPMS, RBPMS2, RCN2, REXO2, RPL12, RPL22L1, RPL36AL, RPL39L, RPS27A, RRAS2, RRBP1, RTN3, RUFY3, S100A10, S100A11, S100A4, SALL4, SCD5, SCGB3A2, SEPHS1, SEPTIN11, SERPINH1, SFRP1, SFRP2, SH3BGRL, SINHCAF, SIX3, SLC16A1, SLC25A5, SLC2A3, SLC7A8, SLIRP, SLIT2, SNRPN, SNX5, SOCS1, SORBS2, SOX1, SOX11, SOX4, SOX5, SOX9, SPATS2L, SPINT1, SPINT2, SPP1, SPRY1, SPRY2, SRGAP3, SRM, SRP14, STMN1, SVBP, SYNE2, SYT1, TAGLN, TAGLN3, TARS1, TCAF1, TCEAL7, TERF1, TERF2IP, THY1, TIMM13, TKT, TLE4, TMEM132A, TMSB15A, TNFRSF12A, TNNT1, TOMM7, TPM1, TPM2, TRDN, TRIM71, TSPAN3, TTC3, TTYH1, TUBA1A, TUBA1C, TUBB2B, TUT4, TXNDC17, TXNIP, UBC, UBE2E3, UGP2, UQCRH, USP44, USP9X, VAMP2, VAMP8, VASH2, VASP, VCL, VEPH1, VIM, VPS28, VRTN, VSNL1, WASF1, WFDC2, WSB1, YBX3, ZBTB20, ZEB1, ZFHX3, ZFHX4, ZFP42, ZIC1, ZIC4, ZNF292, ZNF428, ZNF521, ZSCAN10

Column: mmc4.xlsx-F-Table_S4F_Differential_expression_analysis_of_scRNA_data_between_Day_7_and_13_Related_to_Figure_4_and_S4
Genes (223): ACAA2, ACADM, ACAT2, ACTG1, ADD3, ANP32B, ANXA2, APOE, ARGLU1, ARL2BP, ASNS, ATP1A2, ATP5F1E, AUTS2, BAG1, BAZ1A, BCAT1, BMP7, C14orf132, C1orf21, CCDC167, CCDC34, CCND1, CCND2, CD24, CDK6, CDKN1C, CECR2, CEP15, CHCHD2, CHD7, CKB, CNIH2, COL5A2, COPS9, COX20, CPE, CRABP1, CST3, CXXC5, CYYR1, DCX, DDIT4, DECR1, DLK1, DMKN, DNAJA1, DNAJC1, DNMT3B, DPYSL4, DST, DUSP6, DYNLL1, ECI2, EFNA5, EID1, EIF2S2, EIF4A2, EIF4EBP1, ENY2, FABP5, FBLN1, FGFR1, FJX1, FLRT3, FOXG1, FSCN1, FZD5, GDI2, GNAS, GREB1L, GTF3C6, H1-0, H4C3, HADHB, HCRT, HES4, HES5, HES6, HMGCS1, HNRNPDL, HSP90B1, HSPA5, HSPA8, ID2, ID4, IDI1, IFT22, IGDCC3, IGFBP3, IGFBP5, ISOC2, ISYNA1, KCNQ2, KRT19, L1TD1, LDHA, LIN28A, LIX1, LMAN1, LRIG1, LSM7, MAN2A1, MANF, MAP1B, MAP6, MAPK10, MARCKS, MARCKSL1, MBIP, MGST1, MICOS10, MIF, MIMS2, MLLT11, MT-ND3, MTHFD2, MZT2B, NAA38, NDN, NDUFAF3, NDUFC1, NDUFS5, NICOL1, NKX2-1, NME1, NR6A1, OST4, PABPC1, PAMR1, PAWR, PAX6, PBX3, PCBP4, PCDH17, PCDH19, PDCD5, PGAM1, PGRMC1, PHGDH, PIERCE1, PKIA, PMEL, POLR2L, POU3F1, PPIB, PPP1R14B, PRSS23, PRTG, PSAT1, PSMA7, PTGR1, PTN, PTPN13, QPRT, RAX, RBMS1, RBP1, REPIN1, RHOC, ROBO1, RPL15, RPS27L, RPS4Y1, RRM2, RTN4, SALL1, SALL2, SALL4, SEMA6A, SETD5, SFRP1, SFRP2, SHISA2, SHMT2, SINHCAF, SKIL, SLC2A1, SLC39A6, SLC3A2, SLC7A11, SMDT1, SMS, SOX1, SOX2, SPARC, SPINT2, SRSF2, SRSF3, SSBP4, STMN1, STMN3, TBCA, TERF2IP, TLE5, TMA7, TMEM106C, TMSB10, TMSB4X, TNNT1, TP53I3, TPBG, TRIM71, TRIR, TSEN34, TTC3, TTYH1, TUBA1A, TUBB2A, TUBB2B, TXNIP, TYMS, UBE2S, UQCRQ, VAX1, VIM, VPS35, YARS1, YWHAQ, ZFP36L1, ZIC1, ZIC2, ZMYM2

Column: mmc4.xlsx-G-Table_S4G_Differential_expression_analysis_of_scRNA_data_between_Day_13_and_20_Related_to_Figure_4_and_S4
Genes (18): BASP1, CDKN1C, CRABP1, HMGA1, ID2, ID4, LIN28A, MAP2, NKX2-1, PCSK1N, PEG10, SFRP1, TPM1, TPM2, TUBB2A, TUBB2B, ZIC1, ZIC4

Column: mmc5.xlsx-I-Unnamed_1
Caption: Table S5. Inferred peak to gene links, TF motif and GO-term enrichment of Day 20(A) Inferred peak to gene links Day 20. (B) GOProfiler GO terms for Day 20 K- mean clusters 1–5. (C–G) Gene ontology annotation for peak2genelink k-mean clusters 1–5 for Day 20 using Great Tool. (H) Comparison of linked genes (P2G links) of Day 20 with Trevino et al., 2021, Cell Table S3. (I) TF motif enrichment in Day 20 five interaction clusters (k-mean clusters 1–5). (J) TF motif enrichment in Day 20 five interaction clusters (k-mean clusters 1–5) compared to Trevino et al., 2021, Cell TF motif enrichment (Trevino Fig. 3G), related to Fig. 6
Genes (601): AHR, AHRR, ALX1, ALX3, AR, ARID2, ARID3A, ARID3B, ARID5A, ARID5B, ARNT, ARNT2, ARX, ASCL1, ASCL2, ATF1, ATF2, ATF3, ATF4, ATF5, ATF6, ATF6B, ATF7, ATOH7, ATOH8, BACH1, BACH2, BARX1, BATF3, BBX, BCL11A, BCL11B, BCL6, BCL6B, BHLHE41, BMAL1, BMAL2, BPTF, BRCA1, BSX, CBFB, CDC5L, CDX4, CEBPA, CEBPB, CEBPD, CEBPG, CEBPZ, CENPB, CIC, CLOCK, CPEB1, CREB1, CREB3, CREB3L1, CREB3L2, CREB3L3, CREB3L4, CREB5, CREM, CRX, CTCF, CTCFL, CUX1, CUX2, CXXC1, DBP, DBX2, DDIT3, DLX1, DLX2, DLX3, DLX4, DLX5, DMBX1, DMRT1, DMRTA2, DNMT1, E2F1, E2F2, E2F3, E2F4, E2F5, E2F6, E2F7, E2F8, E4F1, EBF1, EGR1, EGR2, EGR3, EGR4, ELF1, ELF2, ELF3, ELF4, ELK1, ELK3, ELK4, EMX1, EMX2, EN1, ENO1, EP300, EPAS1, ERF, ERG, ESR2, ESRRA, ESRRG, ETS1, ETS2, ETV1, ETV2, ETV3, ETV4, ETV5, ETV6, ETV7, FEZF1, FEZF2, FLI1, FOS, FOSB, FOSL1, FOSL2, FOXA2, FOXA3, FOXB1, FOXC1, FOXC2, FOXD1, FOXD4, FOXG1, FOXH1, FOXJ1, FOXJ2, FOXJ3, FOXK1, FOXK2, FOXL2, FOXM1, FOXN2, FOXO1, FOXO3, FOXO4, FOXO6, FOXP1, FOXP2, FOXP3, FOXS1, FUBP1, GABPA, GATA2, GATA3, GBX2, GFI1, GFI1B, GLI1, GLI2, GLI3, GLIS2, GLIS3, GMEB1, GMEB2, GRHL1, GSC, GSX1, GSX2, HAND2, HBP1, HDX, HES1, HES2, HES4, HES5, HES7, HESX1, HEY1, HEY2, HEYL, HHEX, HIC1, HIC2, HIF1A, HINFP, HIVEP1, HIVEP2, HIVEP3, HLF, HLTF, HLX, HMBOX1, HMG20B, HMGA1, HMGA2, HMX1, HMX2, HMX3, HNF1B, HNF4G, HOMEZ, HSF1, HSF2, HSF4, ID1, ID2, ID3, ID4, IKZF1, IKZF4, INSM1, IRF1, IRF2, IRF3, IRF4, IRF5, IRF6, IRF7, IRF8, IRF9, IRX1, IRX2, IRX3, IRX4, IRX5, ISL1, ISL2, JDP2, JUN, JUNB, JUND, KDM2B, KLF1, KLF10, KLF11, KLF12, KLF13, KLF14, KLF15, KLF16, KLF2, KLF3, KLF4, KLF5, KLF6, KLF7, KLF8, KLF9, LBX2, LCOR, LEF1, LHX1, LHX2, LHX4, LHX6, LHX8, LHX9, LIN54, LMO2, LMX1A, LMX1B, LYL1, MAF, MAFA, MAFB, MAFF, MAFG, MAFK, MAX, MAZ, MBD2, MECOM, MECP2, MEF2A, MEF2C, MEF2D, MEIS1, MEIS2, MEIS3, MEOX1, MESP1, MESP2, MGA, MITF, MIXL1, MLX, MLXIP, MLXIPL, MNT, MNX1, MSC, MSX1, MSX2, MTF1, MXI1, MYB, MYBL1, MYBL2, MYC, MYCN, MYF6, MYPOP, NAIF1, NANOG, NEUROD1, NEUROD4, NEUROG1, NFAT5, NFATC1, NFATC2, NFATC3, NFATC4, NFE2, NFE2L1, NFE2L2, NFE2L3, NFIB, NFIC, NFIL3, NFIX, NFKB1, NFKB2, NFYA, NFYB, NHLH1, NHLH2, NPAS1, NPAS2, NPAS3, NPAS4, NR0B1, NR1D1, NR1D2, NR1H2, NR1H3, NR1I2, NR1I3, NR2C1, NR2C2, NR2E1, NR2E3, NR2F1, NR2F2, NR2F6, NR3C1, NR3C2, NR4A1, NR4A2, NR4A3, NR5A2, NR6A1, NRF1, NRL, OLIG1, OLIG2, OLIG3, ONECUT1, ONECUT2, ONECUT3, OSR1, OSR2, OTP, OTX1, OTX2, OVOL1, PATZ1, PAX2, PAX5, PAX6, PAX7, PAX8, PAX9, PBX1, PBX2, PBX3, PBX4, PHOX2A, PITX1, PITX2, PITX3, PKNOX1, PKNOX2, PLAG1, PLAGL1, POU2F1, POU2F2, POU2F3, POU3F1, POU3F2, POU3F3, POU3F4, POU4F1, POU5F1, POU6F1, POU6F2, PPARA, PPARD, PPARG, PRDM1, PRDM16, PRDM4, PROX1, PRRX1, PRRX2, PURA, RARB, RARG, RAX, RBPJ, REL, RELA, RELB, REST, RFX1, RFX2, RFX4, RFX5, RFX7, RFX8, RHOXF1, RORA, RORC, RREB1, RUNX1, RUNX2, RUNX3, RXRA, RXRB, RXRG, SCRT1, SCRT2, SHOX2, SIM1, SIM2, SIX1, SIX2, SIX4, SIX5, SIX6, SMAD1, SMAD2, SMAD3, SMAD4, SMAD5, SMAD9, SMARCC1, SMARCC2, SNAI1, SNAI2, SOHLH2, SOX10, SOX11, SOX12, SOX13, SOX14, SOX15, SOX18, SOX2, SOX21, SOX3, SOX30, SOX4, SOX5, SOX6, SOX7, SOX8, SOX9, SP1, SP2, SP3, SP4, SP5, SP6, SP7, SP8, SP9, SPDEF, SPI1, SPIB, SREBF1, SREBF2, SRF, STAT1, STAT2, STAT3, STAT4, STAT5A, STAT5B, STAT6, TAL2, TBP, TBR1, TBX10, TBX15, TBX18, TBX19, TBX22, TCF12, TCF15, TCF21, TCF3, TCF4, TCF7, TCF7L1, TCF7L2, TCFL5, TEAD1, TEAD3, TEAD4, TEF, TERF2, TET1, TFAP2A, TFAP2B, TFAP2C, TFAP4, TFCP2, TFCP2L1, TFDP1, TFDP2, TFE3, TFEB, TGIF1, TGIF2, THAP1, THRA, THRB, TLX3, TOPORS, TP53, TP73, TWIST1, UBP1, USF1, USF2, VAX1, VAX2, VDR, VENTX, VTN, XBP1, YBX1, YBX2, YY1, YY2, ZBTB1, ZBTB12, ZBTB3, ZBTB33, ZBTB4, ZBTB42, ZBTB47, ZBTB49, ZBTB6, ZBTB7A, ZBTB7B, ZBTB7C, ZEB1, ZFHX2, ZFHX3, ZFP42, ZFX, ZHX1-C8orf76, ZIC1, ZIC2, ZIC3, ZIC4, ZIC5, ZKSCAN1, ZKSCAN3, ZKSCAN4, ZNF143, ZNF148, ZNF202, ZNF219, ZNF232, ZNF263, ZNF274, ZNF281, ZNF282, ZNF32, ZNF333, ZNF35, ZNF350, ZNF354C, ZNF384, ZNF410, ZNF423, ZNF524, ZNF589, ZNF652, ZNF691, ZNF713, ZNF740, ZNF75A, ZNF75D, ZNF76, ZNF784, ZSCAN10, ZSCAN16

Column: mmc5.xlsx-J-Unnamed_1
Genes (74): ARID3B, ARX, ATOH7, DLX1, DLX5, DLX6, E2F4, E2F5, E2F7, E2F8, EBF1, ELK4, ETV5, FOXG1, FOXJ1, FOXJ3, FOXK2, FOXO1, FOXP4, HIC2, HMGA1, HMX2, IRF1, ISL1, ISL2, KLF10, KLF11, KLF4, KLF8, LHX1, LHX5, LMO2, LYL1, MAF, MEIS3, NEUROD1, NEUROG1, NFKB1, NHLH1, NHLH2, NR3C2, ONECUT1, ONECUT2, ONECUT3, OTP, OTX2, PBX1, PKNOX1, POU5F1, PPARA, RARB, REL, RELA, SMAD5, SNAI3, SOX1, SOX2, SOX9, SP1, SP2, SP4, SREBF1, SREBF2, TCF15, TCF7L2, TCFL5, TEAD3, TEAD4, YY2, ZBTB33, ZFHX3, ZNF148, ZNF219, ZNF784

Column: mmc5.xlsx-J-Unnamed_2
Genes (11): ARX, FOXG1, FOXJ3, LYL1, MAF, MEIS3, NEUROD1, NHLH1, PKNOX1, SOX2, SOX9

Column: mmc3.xlsx-Table_S3-Table_S3_Overview_of_significant_CpG_regulators_of_genes_related_to_Figs_3D_and_S3F-G
Caption: Table S3. Overview of significant CpG regulators of genes, related to Figs. 3C and S3F and S3G
Genes (22): CDH1, CDH2, CDKN1C, DCT, DCX, DNMT3B, FOXH1, GAL, GAP43, GNG11, KIF5A, KRT18, LDHA, LHX2, NANOG, NCAM1, NR6A1, POU5F1, SOX6, THY1, ZEB2, ZIC4
